Gene lists read by software from the paper's tables and supplementary files (Rummagene). Names were converted to human gene symbols, whatever the organism studied; row order is not kept.

Genes (1023): AADAT, AARS2, AASS, ABAT, ABCA9, ABCB10, ABCB6, ABCB8, ABCC12, ABCD1, ABCD2, ABCD3, ABCF2, ABHD10, ABHD11, ACAA1, ACAA2, ACACA, ACACB, ACAD10, ACAD11, ACAD8, ACAD9, ACADL, ACADM, ACADS, ACADSB, ACADVL, ACAT1, ACAT2, ACLY, ACO1, ACO2, ACOT13, ACOT2, ACOT9, ACOX3, ACP6, ACSF2, ACSF3, ACSL1, ACSL4, ACSL5, ACSM1, ACSM2A, ACSM3, ACSM4, ACSM5, ACSS1, ACYP2, ADCK1, ADCK2, ADCK5, ADH4, ADHFE1, ADO, ADSL, AFG1L, AFG3L2, AGK, AGMAT, AGPAT5, AGPS, AGR2, AGXT, AGXT2, AIFM1, AIFM2, AIFM3, AK2, AK3, AKAP1, AKAP10, AKR1B10, AKR7A2, ALAS1, ALAS2, ALDH18A1, ALDH1A3, ALDH1B1, ALDH1L1, ALDH1L2, ALDH2, ALDH3A2, ALDH4A1, ALDH5A1, ALDH6A1, ALDH7A1, ALDH9A1, ALKBH7, AMT, ANKRD26, APEX2, APOOL, ARG2, ARMC1, ARMC10, ASAH2, ASAH2B, ATAD1, ATAD3A, ATAD3B, ATIC, ATP10D, ATP5F1A, ATP5F1B, ATP5F1C, ATP5F1D, ATP5F1E, ATP5IF1, ATP5MC1, ATP5MC2, ATP5MC3, ATP5ME, ATP5MF, ATP5MG, ATP5MK, ATP5PB, ATP5PD, ATP5PF, ATP5PO, ATPAF1, ATPAF2, AUH, AURKAIP1, BAD, BAK1, BAX, BBOX1, BCAT1, BCAT2, BCKDHA, BCKDHB, BCKDK, BCL2, BCL2L13, BCS1L, BDH1, BID, BLOC1S1, BOLA1, BPHL, C1QBP, C1QTNF3, C6orf136, CA5A, CA5B, CAD, CARS2, CASP8, CBR4, CCDC136, CCDC51, CCDC90B, CCT7, CERK, CHAT, CHCHD1, CHCHD10, CHCHD2, CHCHD3, CHCHD4, CHCHD7, CHDH, CISD1, CKMT2, CLDN15, CLIC4, CLPB, CLPP, CLPX, CLYBL, CMC1, COA6, COA8, COMT, COMTD1, COQ10A, COQ10B, COQ2, COQ3, COQ4, COQ5, COQ6, COQ7, COQ8A, COQ8B, COQ9, COX10, COX11, COX14, COX15, COX16, COX17, COX18, COX20, COX4I1, COX4I2, COX5A, COX5B, COX6A1, COX6A2, COX6B1, COX6B2, COX6C, COX7A1, COX7A2, COX7A2L, COX7B, COX7B2, COX7C, COX8A, COX8C, COXFA4, COXFA4L3, CPOX, CPS1, CPT1A, CPT1B, CPT1C, CPT2, CRAT, CRLS1, CROT, CRY1, CS, CTPS2, CTSB, CTU1, CYB5B, CYB5R1, CYB5R2, CYC1, CYCS, CYP11A1, CYP11B1, CYP11B2, CYP24A1, CYP27A1, CYP27B1, DACT2, DAP3, DARS1, DARS2, DBT, DCAF5, DCAKD, DDAH1, DDX28, DECR1, DELE1, DEPP1, DGLUCY, DGUOK, DHODH, DHRS1, DHRS4, DHTKD1, DHX29, DIABLO, DLAT, DLD, DLST, DMAC2, DMAC2L, DMGDH, DNAJA3, DNAJC11, DNAJC15, DNAJC27, DNAJC30, DNAJC4, DNM1L, DRG2, DUS1L, DUS2, DUSP26, DUT, EARS2, ECH1, ECHDC3, ECHS1, ECI1, ECI2, ECSIT, EEFSEC, EFHD1, EHHADH, ELAC2, ELN, EMC2, ENDOG, ETFA, ETFB, ETFDH, ETFRF1, ETHE1, EXOG, FAHD1, FAHD2A, FAM162A, FARS2, FARSA, FASN, FASTK, FASTKD2, FASTKD4, FDX1, FDX2, FDXR, FECH, FH, FIS1, FITM2, FKBP8, FOXRED1, FPGS, FTH1, FTMT, FUNDC2, FXN, GADD45GIP1, GALC, GATB, GATC, GATD3, GATM, GCAT, GCDH, GFER, GFM1, GFM2, GHITM, GK, GK2, GLDC, GLOD4, GLRX, GLRX2, GLRX5, GLS, GLS2, GLUD1, GLUD2, GLYAT, GLYCTK, GMPPB, GMPS, GNG5, GOT2, GPAM, GPD1, GPD2, GPT, GPT2, GPX1, GPX4, GRPEL1, GRPEL2, GRSF1, GSR, GSTA1, GSTA2, GSTA3, GSTA4, GSTA5, GSTK1, GSTM1, GSTM2, GSTM3, GSTM4, GSTM5, GSTO1, GSTO2, GSTP1, GSTT1, GSTT2, GSTZ1, GTPBP3, GTPBP8, GUF1, HADH, HADHA, HADHB, HAGH, HAO2, HARS2, HCCS, HDDC2, HDHD5, HEMK1, HIBADH, HIBCH, HIGD1A, HIGD2A, HINT2, HK1, HK2, HK3, HMGCL, HMGCS1, HMGCS2, HOGA1, HSCB, HSD17B10, HSD17B4, HSD17B8, HSD3B1, HSDL1, HSDL2, HSPA9, HSPB7, HSPD1, HSPE1, HTRA2, IARS2, IBA57, IDE, IDH1, IDH2, IDH3A, IDH3B, IDH3G, IDI1, IMMP2L, IMMT, IQCE, IREB2, ISCA1, ISCA2, ISCU, ISOC2, IVD, KARS1, KGD4, KIF1B, KRT5, KYAT3, KYNU, L2HGDH, LACTB, LACTB2, LAMTOR5, LAP3, LARS2, LDHA, LDHAL6B, LDHB, LDHD, LETM1, LETMD1, LIAS, LIPT1, LONP1, LRPPRC, LTC4S, LYRM1, LYRM2, LYRM4, LYRM7, MAOA, MAOB, MARS2, MAT2B, MCAT, MCCC1, MCCC2, MCEE, MCU, MCUR1, MDH1, MDH2, ME1, ME2, ME3, MECR, METTL17, MFN1, MFN2, MGME1, MGST1, MGST2, MGST3, MICOS10, MICU1, MICU2, MIEF1, MIMS1, MIPEP, MIX23, MLYCD, MMAB, MMACHC, MMUT, MOBP, MPC1, MPC2, MPST, MPV17, MRM1, MRM2, MRM3, MRPL1, MRPL10, MRPL11, MRPL12, MRPL13, MRPL14, MRPL15, MRPL16, MRPL17, MRPL18, MRPL19, MRPL2, MRPL20, MRPL21, MRPL22, MRPL23, MRPL24, MRPL27, MRPL28, MRPL3, MRPL30, MRPL32, MRPL33, MRPL34, MRPL35, MRPL36, MRPL37, MRPL38, MRPL39, MRPL4, MRPL40, MRPL41, MRPL42, MRPL43, MRPL44, MRPL45, MRPL46, MRPL47, MRPL48, MRPL49, MRPL50, MRPL51, MRPL52, MRPL53, MRPL54, MRPL55, MRPL57, MRPL58, MRPL9, MRPS10, MRPS11, MRPS12, MRPS14, MRPS15, MRPS16, MRPS17, MRPS18A, MRPS18B, MRPS18C, MRPS2, MRPS21, MRPS22, MRPS23, MRPS24, MRPS25, MRPS26, MRPS27, MRPS28, MRPS30, MRPS31, MRPS33, MRPS34, MRPS35, MRPS5, MRPS6, MRPS7, MRPS9, MRRF, MRS2, MSRA, MT-ATP6, MT-ATP8, MT-CO1, MT-CO2, MT-CO3, MT-CYB, MT-ND1, MT-ND2, MT-ND3, MT-ND4, MT-ND4L, MT-ND5, MT-ND6, MTARC1, MTARC2, MTCH1, MTCH2, MTCP1, MTERF1, MTERF2, MTERF3, MTFMT, MTFR1, MTG1, MTG2, MTHFD1, MTHFD1L, MTHFD2, MTHFD2L, MTIF2, MTIF3, MTO1, MTPAP, MTRES1, MTRF1, MTRF1L, MTX1, MTX2, MUL1, MUTYH, NAGS, NARS1, NARS2, NAXE, NCOA4, NDUFA1, NDUFA10, NDUFA11, NDUFA12, NDUFA13, NDUFA2, NDUFA3, NDUFA5, NDUFA6, NDUFA7, NDUFA8, NDUFA9, NDUFAB1, NDUFAF1, NDUFAF2, NDUFAF3, NDUFAF4, NDUFAF6, NDUFAF7, NDUFB1, NDUFB10, NDUFB11, NDUFB2, NDUFB3, NDUFB4, NDUFB5, NDUFB6, NDUFB7, NDUFB8, NDUFB9, NDUFC1, NDUFC2, NDUFS1, NDUFS2, NDUFS3, NDUFS4, NDUFS5, NDUFS6, NDUFS7, NDUFS8, NDUFV1, NDUFV2, NDUFV3, NEU4, NFS1, NFU1, NFXL1, NIF3L1, NIPSNAP1, NIPSNAP2, NIPSNAP3A, NIPSNAP3B, NIT1, NLN, NLRX1, NME2, NME3, NME4, NME6, NNT, NOA1, NPHP3, NRDC, NT5C, NT5C3A, NT5M, NTHL1, NUBPL, NUDT13, NUDT19, NUDT2, NUDT8, OAT, OCIAD1, ODAD2, OGDH, OGDHL, OGG1, OMA1, OPA1, OPA3, OTC, OXA1L, OXCT1, OXCT2, OXLD1, OXNAD1, OXR1, OXSM, PACRG, PAK5, PANK2, PARK7, PARL, PARS2, PC, PCBD2, PCCA, PCCB, PCK2, PDE12, PDHA1, PDHA2, PDHB, PDHX, PDK1, PDK2, PDK3, PDK4, PDP1, PDSS1, PDSS2, PEX11B, PGS1, PHB1, PHB2, PHYH, PHYHIPL, PHYKPL, PIGY, PINK1, PISD, PITRM1, PLA2G15, PLGRKT, PLPBP, PMPCA, PMPCB, PNKD, PNPT1, POLDIP2, POLG, POLG2, POLRMT, PPA2, PPIC, PPIF, PPM1K, PPOX, PPTC7, PRDX1, PRDX2, PRDX3, PRDX5, PRDX6, PRELID1, PRELID2, PRELID3A, PRELID3B, PRICKLE4, PRODH, PRODH2, PRSS35, PRXL2A, PSTK, PTCD2, PTCD3, PTGES2, PTGR2, PTGR3, PTRH1, PTRH2, PTS, PXMP2, PYCR1, QDPR, QRSL1, RAB11A, RAB11B, RAB11FIP5, RAB1B, RAB24, RAB32, RAB35, RAB3D, RAB4B, RAB5IF, RAB8B, RAD21L1, RARS1, RARS2, RCC1L, RDH13, REXO2, RFK, RHOA, RHOT1, RHOT2, RIDA, RILP, RIPOR3, RMDN1, RMDN3, RMND1, RNASEH1, ROMO1, RPL10A, RPL12, RPL23, RPL3, RPL34, RPL35A, RPL8, RPS13, RPS14, RPS15A, RPS16, RPS23, RPUSD4, RSAD1, RTN4IP1, SAMM50, SARDH, SARS2, SCCPDH, SCO1, SCP2, SDHA, SDHAF2, SDHAF3, SDHAF4, SDHB, SDHC, SDHD, SDSL, SECISBP2, SERHL2, SFXN1, SFXN2, SFXN3, SFXN4, SFXN5, SH3GLB1, SHMT1, SHMT2, SIRT3, SIRT5, SLC16A1, SLC22A4, SLC25A1, SLC25A10, SLC25A11, SLC25A12, SLC25A13, SLC25A14, SLC25A15, SLC25A16, SLC25A18, SLC25A19, SLC25A2, SLC25A20, SLC25A21, SLC25A22, SLC25A23, SLC25A24, SLC25A25, SLC25A26, SLC25A27, SLC25A28, SLC25A29, SLC25A3, SLC25A30, SLC25A31, SLC25A32, SLC25A33, SLC25A34, SLC25A35, SLC25A36, SLC25A37, SLC25A39, SLC25A4, SLC25A40, SLC25A42, SLC25A43, SLC25A44, SLC25A46, SLC25A47, SLC25A5, SLC25A51, SLC25A6, SLC30A6, SLIRP, SMDT1, SND1, SNPH, SOD1, SOD2, SPG7, SPR, SPRYD4, SPTLC2, SQOR, SSBP1, STAR, STOML2, SUCLA2, SUCLG1, SUCLG2, SUOX, SUPV3L1, SURF1, TACO1, TAMM41, TAP1, TARS1, TARS2, TATDN3, TCAIM, TCIRG1, TDRKH, TFAM, TFB1M, TFB2M, THEM4, THEM5, THG1L, TIMCC, TIMM10, TIMM10B, TIMM13, TIMM17A, TIMM17B, TIMM21, TIMM22, TIMM23, TIMM44, TIMM50, TIMM8A, TIMM8B, TIMM9, TIMMDC1, TK2, TMEM11, TMEM126A, TMEM143, TMEM14C, TMEM160, TMEM186, TMEM254, TMEM65, TMEM70, TMLHE, TMTC1, TOMM20, TOMM22, TOMM34, TOMM40, TOMM40L, TOMM7, TOMM70, TOP1MT, TP53, TRAK1, TRAK2, TRAP1, TRIAP1, TRIT1, TRMT10C, TRMT2B, TRMU, TRNT1, TSFM, TSHZ3, TSPO, TST, TTC19, TUFM, TXN, TXN2, TXNRD1, TXNRD2, UCP1, UCP2, UCP3, UNG, UQCC1, UQCC2, UQCR11, UQCRB, UQCRC1, UQCRC2, UQCRFS1, UQCRH, UQCRQ, UXS1, VAMP1, VAMP8, VARS2, VDAC1, VDAC2, VDAC3, WARS1, WARS2, YARS2, YBEY, YME1L1
Column: 1477-5956-7-20-S6.xls-Supplementary_table_1-Additional_file_6_Mitochondrial_proteins_sorted_into_functional_categories
Caption: different categories and defined the proteins belonging to the respective categories [see Additional file **6**]  Additional file 6Mitochondrial proteins sorted into functional categories. The protein descriptions and isoform data are from the curated human IPI database version 3.45 with 71,983 sequences, released 6/10/2008. All the sorted proteins have been predicted to be mitochondrial according to Pagliarini et al [11], and the total list of those mitochondrial proteins is below the sorted categories (starting at row 978). The categories are: Fatty acid metabolism, Citric acid cycle, Amino acid metabolism, Respiratory chain, Protein quality control systems, Antioxidant systems, Mitochondrial morphology, Mitochondrial translation and Apoptosis  Click here for file

Paper: PMC2695441
